Paper: PMC6099292
Gene lists read by software from the paper's tables and supplementary files (Rummagene). Names were converted to human gene symbols, whatever the organism studied; row order is not kept.

Column: PMIC-18-na-s011.xlsx-Lysosomal_pathway-Protein
Caption: Supporting Information  Click here for additional data file
Genes (17): GM2A GNPTG CD63 CTSA CTSD ATP6V0A1 CLN3 CTSH GNS HEXB NAGPA NEU1 ARSA GLB1 LAMP2 PLA2G15 SCARB2

Column: PMIC-18-na-s009.xlsx-Quantified_lysine_sites-Gene_name
Caption: Supporting Information  Click here for additional data file
Genes (694): SULF2 H2BC12L CAV2 ANP32E ABHD17B HNRNPU RPN1 FLVCR1 CD44 ZDHHC20 VPS26A AKR1C3 APRT PLD1 CHMP2A CCAR1 TP53 THBD HK1 PTPN23 ERBB2 RPL10 HTATIP2 EIF4A3 APLP2 NDFIP2 ARL4A EZR PPL HSP90AB1 GNAS KCNK1 TSPAN6 OPTN TMEM127 CAVIN3 TMED7 HCAR2 REEP4 CCT6A SAR1A USE1 MSMO1 EPHB4 FAAP20 CTPS1 SAMD9 GOLGA7 F2RL1 SNX17 RGS20 FLNB VAMP4 PSMC4 PCDH1 EPS8 UBR2 SQSTM1 ARPC4 GABARAPL1 RNF149 RAB2A PI4K2A GOLGA7B PPIA ALDH3B1 HMGCR EIF5A ITGB4 PSME2 GDPD3 KRT19 MFSD1 ALDH16A1 ZDHHC13 SLC38A2 ABI1 ANXA1 TUBA1C RTN4 LAPTM4A ABHD15 UBE2G1 RPL13A TMC5 DNAJC5 MGST2 DSP SMC3 PGAM4 SUFU HDAC11 HSPA4 MCL1 ALOX5 SLC38A7 STEAP1 IGF2BP3 SERINC5 CNNM2 SLC20A1 NCOA4 VAMP3 CAV1 PRDX6 NADSYN1 CD320 PRKAR1A GINM1 MARVELD3 CYP51A1 SRP9 MFSD6 MFAP3 STON2 RUFY1 RHOT2 RANBP6 MAGOH RBBP4 CMIP ATXN3 TTYH3 SLC35B2 MUC1 TM9SF3 SCO1 COPB1 REEP3 ACTR10 HNRNPA1 ATP6V1E1 OLA1 DHRS3 EPHX3 IFNGR1 GPR108 MED4 IGF2BP1 WWP2 TOM1 TUBB4B ABCC2 CRIM1 GDPD5 DAGLB RPN2 GART IFT122 UBE2N HSPB1 PKP2 RRM2 TMEM63A CTDNEP1 TUBA1B MPZL2 MSN ADAM10 NAE1 ABCB6 RPL19 GGCX KRT7 PLXNB2 ITCH FRRS1 CDK5RAP3 SNX8 NF2 EP300 MFN2 PCMTD2 FAM234A RAB11A IPO5 ATP1A1 NFXL1 RNF5 TAP2 SIGIRR APP SLC6A6 PLEKHB2 ITGB1 MPZL1 CCDC47 RPS2 BABAM2 OCIAD1 RNF141 AHNAK NLRP2 DKC1 NOMO3 ZDHHC5 CDH1 CLTA ATL3 IFT140 LDHA SPRTN THEM6 MIA3 UXS1 CDIP1 OSMR UBIAD1 FBXW11 MT1X LARS1 H4C1 CFL1 SAT1 ZDHHC9 SLC44A2 TNIP1 SLC43A2 ZPR1 EGFR UBA6 NCKAP1 MCM4 DNAJA2 RNF148 VAMP8 ATIC ASNS GPRC5A SLC46A1 RTF1 SPINT2 ATP6V1C1 PPP2R2C DHCR7 AHR MRPL50 FAS PEDS1 HPS3 EIF4A1 UBASH3B ATP13A3 DNAJA1 ACOT9 CHP1 TFG RARS1 FAM171A2 INTS7 CD151 FADS2 ZWINT TACSTD2 BCAP31 SGCE ATP6V1G2 TUBB NEDD4L RAC1 GDAP2 LAGE3 KCMF1 PRAF2 RHOD CCAR2 NOTCH3 ATP7A CTCFL TBCB MYO9B ACSL3 CLDN4 RHOT1 TECR NECTIN4 TRIM28 GNG12 SLC1A4 USP5 NOTCH2 DYNLRB1 TPR THOC2 PABPC4 TBCD ABCD3 SLC27A2 PANK4 REEP5 ATP10D ARL15 SYNGR2 CDC27 MINDY2 FKBP8 CYP4F3 TGFBR1 LDAF1 NEURL3 WWP1 TMEM165 PTPN1 GPRC5B ARHGEF2 XRCC5 ATP11A EVPL TRIM32 LMBRD2 TMEM138 MIB1 ORAI2 ALDH3A2 FLVCR2 SPTLC1 CDK1 RAB11B BFAR COPA SLC25A24 TNFRSF1A SACK1H DSG2 RPS12 SLC4A11 PRPF19 ARFGAP1 HUWE1 BRI3 ANXA2 SCAMP1 TNFAIP2 ITGA3 SELENOI TMEM87B CAD CALCOCO2 HM13 SLC3A2 COPS6 SLC2A3 GCN1 MARVELD2 BCAT1 CYP1B1 TMEM50A KCNN4 TRAF3 ARL8A TMEM59 MAT2A POLR1B SLC6A17 CIP2A VCL IMPDH2 SDC4 JAG1 ACSL4 IGF2BP2 SMARCB1 ATP2B1 RPS3 GOLGB1 TMEM248 EPHX1 ERH ATP6V0A1 PDXDC1 GNAI2 SLC7A1 GSTM3 KRT8 ABCC4 HLA-A RAB7A CASK XPO5 VAMP7 FAM174B LAS1L SNAP23 ARL6IP5 PTRH2 FLOT2 PLPP3 VAPA ORAI3 CLN3 EEF1E1 PSMD5 PRKDC COMT SPART MTLN RACGAP1 NOP56 C5orf15 UBA3 DZIP3 VSIR ADGRG1 PEG10 TOM1L2 CYP4F11 CBX6 RER1 GNA11 PSMC3 NR2F6 HSP90AA1 PTPRK TKT PGAM5 TSNAX CD276 NECTIN2 ARL6IP1 PPP2R3A TTF2 POLR2B RAB5C OSBP ABCA2 DCAKD KLHDC3 NIBAN2 TMUB2 ABTB2 RPS4X CPD BET1 EXOC4 SLCO4A1 SDC1 TMEM161A BCOR DLG1 SRPRB IL13RA1 TNFRSF12A ANO1 SSH3 NPDC1 VPS52 APOL6 DCUN1D1 TUBA4A USP14 MYH9 GNAQ STX3 EMC6 SLC16A5 MFSD8 TMEM9 ESYT1 FUNDC2 RRAS2 EPB41L5 FLNA TPCN1 PLK1 MACROH2A2 AKR1C1 PFDN2 RP2 PSMD8 UGT1A8 RBCK1 SLC17A5 PPP2CA ALDH1A3 CSNK1G3 NEURL4 CYB561 GSK3B BST2 TFRC JAK1 AIMP1 ATG9A AARS1 FUNDC1 F11R TMEM79 CMKLR2 VPS37A SCAMP3 SAE1 ERGIC2 TSC22D1 KRT18 USP20 DYNLL2 GLUL DDX39B PRKACB IMPDH1 MROH1 PLPP2 NPLOC4 ABCC3 PHGDH VDAC1 PSCA OSBPL3 HSD17B12 RNF24 PFKP NUCB2 HLA-C CTNS OCLN MVB12B NCLN ANO6 SFT2D2 KTN1 CDC42BPG BAIAP2L1 LIFR TCP1 YWHAZ NDFIP1 BIRC2 EPPK1 SPG11 RAN ARIH1 ZNF281 JUP ABCA12 FDFT1 DYNC1H1 ADAM9 UCHL1 RNF13 GGCT CAVIN1 NPTN RAB3GAP2 MED20 CELSR1 FBXO3 INPP4B CDH3 MYO6 TMEM221 RHOBTB3 BCL10 ESAM SLC20A2 ATP9A PFKFB3 NQO1 PLSCR1 ITM2B PTPRF PLAAT3 VPS39 TMX3 VPS13A ATP6V0A4 SYS1 HIF1A VAMP5 LAMTOR1 SLC25A5 TMEM106B NRAS SREBF1 ABCC1 ERBB3 TNFRSF21 ITM2C LPCAT2 ZC3HAV1 KITLG SVIP POLD1 TMEM164 LRRC8A SDCBP DHRS7 POLR2A ABHD17C ATP2B4 DDB1 SEC31A WASHC4 CUL3 MBOAT7 SPCS1 NEK9 NEDD8 LRP8 SOD1 UBAP1 PFN2 FADS3 PGRMC1 NBR1 OTUD1 GPRC5C EMC8 RAP2C MYO1B AP1G1 KIF20A KYNU LPAR1 GPR107 PSAT1 MED16 HSPA8 SLC16A7 LYN PML TRIM59 LDLR EPCAM MYOF KIRREL1 MED14 PTPRS EPHA2 USP13 HNRNPM STX19 TSPAN14 RTN3 MINDY1 TMEM87A OLR1 ACOX1 MTOR CLTC UGCG POLD4 NACA TC2N PRKCB PTGES3 TRIM44 SLC52A2 TXNL1 FASN AGPAT1 RDX LGALS1 SEC62 PRDX1 PLCXD1 MTA2 SHMT1 KCTD10 BBS2 MMP15 EFR3A VANGL1 ST14 CNNM4 ACTN4 AP2M1 FAF2 ITGA2 TSG101 CYB5A PCM1 TRIM14 CNNM3 MFN1 PSMA7 TAX1BP1 ATP6AP1 ABHD2 TBC1D23 ARMCX3 RGS19 DIPK1A ANKFY1 RNF167 DSTN SLC18B1 RPS27A MBLAC2 DOCK8 SLC6A14 DAG1 ATP2A2 MORC4 ACTB

Column: PMIC-18-na-s009.xlsx-Up-regulated_lysine_sites-Gene_name
Caption: Supporting Information  Click here for additional data file
Genes (488): MIB1 KCNK1 UBR2 RER1 RNF148 OCIAD1 ABCC4 VANGL1 RRM2 ARL6IP1 DNAJA1 PLK1 GPRC5C ATP6V0A1 TTYH3 PSMA7 PGAM5 SLC6A14 CTDNEP1 POLR1B ATG9A EPHX3 PTPRS FAM174B EMC6 STX3 VAMP8 PLPP2 CCAR2 TFRC LDHA TSPAN6 EP300 ESAM SLC7A1 CAVIN3 NRAS SLC27A2 GNAQ ATP2B4 SRP9 NOTCH2 LPAR1 KTN1 RPN2 SAE1 SNX17 SYNGR2 CLTA MFN1 RTF1 DYNLL2 FAAP20 BCL10 ATP6V1E1 PLEKHB2 NPDC1 UBE2G1 TMEM50A GINM1 SIGIRR ATP1A1 ABCC3 RHOBTB3 PEDS1 CDH1 TMEM63A RTN4 TMEM138 SEC31A TACSTD2 HLA-C ATP6V1G2 ADAM10 SPINT2 SULF2 TMEM161A VPS13A ANXA2 SUFU HSD17B12 CRIM1 GGCX ACTR10 SLCO4A1 ZWINT CYB561 SQSTM1 VPS37A TMEM164 RPL19 NPTN KIRREL1 OSBPL3 EPHB4 CDIP1 VSIR TRIM14 APLP2 CTNS ABCB6 SRPRB PTPN23 OSMR HM13 ABCA2 TOM1 SLC38A2 MSN TRIM44 CD44 FLVCR1 RAP2C SOD1 COPS6 SNX8 DAG1 JAG1 FLNA RPN1 RNF141 NEURL3 LAPTM4A ABCC2 PLD1 TMEM248 TAX1BP1 ITM2C MED14 GPRC5A TNFRSF12A CSNK1G3 ARL4A FLVCR2 SLC35B2 EPHX1 MFSD1 PML TMED7 SNAP23 TSPAN14 MED4 NCOA4 ITCH NEURL4 TM9SF3 MYO1B SLC38A7 PTPRF MYH9 HLA-A NOTCH3 GPRC5B UBIAD1 TOM1L2 PLAAT3 ANXA1 LAGE3 FBXO3 SFT2D2 MPZL1 REEP3 MFSD6 SLC44A2 MFN2 SLC46A1 IL13RA1 SPRTN CLTC STX19 RHOT1 MMP15 DIPK1A MARVELD2 CDH3 SCAMP1 PTRH2 ADAM9 ARL8A UBASH3B CALCOCO2 NDFIP1 GLUL AGPAT1 GOLGB1 NACA NEDD4L SDCBP ATL3 ATP6AP1 STEAP1 WWP2 TMEM221 SELENOI GPR107 ZDHHC13 CLN3 F11R TMEM59 TNFRSF21 UXS1 KIF20A ATP10D SPART THBD VPS39 LRRC8A OPTN ZDHHC20 RAB11A LMBRD2 BRI3 REEP4 PCM1 SCAMP3 H4C1 SPCS1 VDAC1 GOLGA7 JAK1 MPZL2 ABI1 RAB2A LAMTOR1 TRAF3 CUL3 SLC25A5 ITGB4 DAGLB ABHD2 BCAP31 DCAKD SERINC5 KCTD10 MFSD8 THEM6 KRT7 ACOX1 CCDC47 KCNN4 FUNDC2 OLR1 MYOF TMEM9 TPR SLC3A2 VAMP3 TNFRSF1A NOMO3 DNAJC5 ATP2B1 HTATIP2 PCMTD2 NCKAP1 RHOD APOL6 PFKFB3 RPS27A PEG10 TAP2 VPS26A FLOT2 SHMT1 SLC2A3 RNF167 TMEM87B NECTIN2 CHMP2A ABCA12 SLC25A24 ANO6 ITGA3 FRRS1 TSG101 DYNLRB1 COPA MBLAC2 CYB5A TNIP1 TGFBR1 EPS8 PPL VAMP7 TMEM106B DOCK8 BET1 EZR ANO1 DSG2 ATP13A3 RRAS2 VAMP4 LRP8 PI4K2A SPTLC1 CYP4F3 MFAP3 CD276 CMIP EVPL ST14 EMC8 ABHD15 ERBB3 RAC1 GPR108 APP PLSCR1 ZDHHC5 ALDH3B1 MINDY2 ESYT1 GNA11 BFAR SLC6A6 AP1G1 KLHDC3 CDC27 WASHC4 ATP9A SDC1 OSBP PGRMC1 GOLGA7B SREBF1 RAB11B SDC4 KRT8 LIFR SLC43A2 ATP2A2 LYN CHP1 WWP1 CNNM2 CASK RANBP6 ABHD17C CBX6 LDLR MYO6 CNNM3 TC2N ABCC1 GABARAPL1 SLC6A17 HPS3 UBAP1 PRKAR1A TMUB2 RPL13A BAIAP2L1 SLC20A1 MTLN AHNAK NF2 CDK5RAP3 EFR3A ARL6IP5 PRPF19 ORAI2 SYS1 GNAS PKP2 SMC3 RP2 SLC16A5 RPS3 CPD CAV2 OCLN F2RL1 TMEM165 NBR1 ALDH1A3 ATP7A ADGRG1 PSMC3 CAV1 FUNDC1 HDAC11 PSCA GDAP2 GNG12 EPHA2 EPB41L5 USP20 VAPA ATP6V0A4 MINDY1 CD320 LDAF1 EPCAM ATP6V1C1 SEC62 TRIM32 CNNM4 PLPP3 AP2M1 CTCFL SLC20A2 UGCG GDPD5 SGCE MACROH2A2 SVIP C5orf15 RNF149 CELSR1 ATP11A RAB5C MGST2 MCL1 MROH1 FAS LPCAT2 CMKLR2 SMARCB1 ITM2B NECTIN4 SLC52A2 PTPRK KITLG ARL15 MIA3 STON2 TMC5 VPS52 MVB12B ABHD17B FAM171A2 RACGAP1 RNF13 CD151 ITGB1 UGT1A8 GGCT GDPD3 BIRC2 CAVIN1 RAB7A ITGA2 TMEM127 PRAF2 PRKCB TPCN1 HUWE1 CYP4F11 RGS19 ABTB2 RNF24 MTOR NCLN ORAI3 RPL10 USE1 MUC1 KRT18 MBOAT7 DHRS7 TRIM59 JUP TMEM87A KRT19 IFNGR1 PCDH1 REEP5 NDFIP2 VAMP5 CLDN4 FAM234A SLC17A5 PLXNB2 DLG1 TMX3 USP13 RTN3 ZDHHC9 SLC16A7 INPP4B MARVELD3 ANKFY1 ARPC4 HCAR2 ARMCX3 SLC18B1 TECR SAMD9

Column: PMIC-18-na-s009.xlsx-Down-regulated_lysine_sites-Gene_name
Caption: Supporting Information  Click here for additional data file
Genes (217): OLA1 UGCG CYP51A1 BST2 FADS2 TRIM32 PRKDC DZIP3 HIF1A ZPR1 BCOR DKC1 POLR2B UCHL1 RUFY1 PSMD5 EEF1E1 USP14 EIF5A THOC2 AHR AARS1 SLC1A4 UBA6 DDB1 RBBP4 EPPK1 FASN VCL IGF2BP3 COMT LARS1 EGFR DNAJA2 PSMD8 TBC1D23 RPS12 ACTN4 MTA2 IMPDH1 FLOT2 PSME2 COPA PPP2R3A ABCC4 PRDX6 ERGIC2 PFKP TNFAIP2 RAB3GAP2 FLNB RHOT2 PTGES3 MED16 DDX39B GART ABCD3 NUCB2 SPG11 POLD4 BCAT1 ZNF281 AKR1C3 POLR2A NLRP2 CCT6A ZC3HAV1 HMGCR CDK1 PRDX1 ACSL3 BBS2 TBCD GCN1 PFN2 ALOX5 TUBB TFG NADSYN1 TP53 GSTM3 IMPDH2 TRIM28 SAT1 FADS3 ACTB PRKACB APRT HNRNPU PDXDC1 YWHAZ MAGOH IGF2BP2 ATIC PPP2CA TUBA1C FKBP8 MRPL50 DYNC1H1 COPB1 CTPS1 GNAI2 TBCB PSAT1 ALDH3A2 HK1 HSPA4 RPS2 NOP56 LGALS1 ANP32E FBXW11 RNF5 NFXL1 INTS7 MT1X NIBAN2 HSP90AB1 TMEM79 CAD RAN AIMP1 PHGDH ACSL4 POLD1 CDC42BPG RARS1 PABPC4 XPO5 KCMF1 TTF2 IPO5 ATXN3 XRCC5 NEDD8 MYO6 HSPA8 TSC22D1 HNRNPA1 TUBB4B PTPN1 DSP H2BC12L IFT140 OTUD1 NR2F6 EIF4A3 SACK1H DNAJA1 NAE1 CYP1B1 NPLOC4 SCO1 TKT SSH3 ARHGEF2 SLC4A11 PSMC4 NQO1 MYO9B AHNAK ARFGAP1 ATP2A2 MSMO1 USP5 DHRS3 IGF2BP1 ARIH1 MCM4 HSPB1 DSTN TCP1 ACOT9 PPIA RGS20 SAR1A NEK9 PGAM4 HSP90AA1 PFDN2 KYNU DHCR7 FDFT1 TUBA1B MED20 DCUN1D1 EXOC4 IFT122 ERH PPP2R2C AKR1C1 RBCK1 EIF4A1 RPS4X PANK4 UBA3 CCAR1 CFL1 MORC4 MAT2A FAF2 RDX TSNAX HNRNPM GSK3B TXNL1 BABAM2 TUBA4A UBE2N CIP2A PLCXD1 LAS1L PSMC3 ERBB2 ABCA12 ASNS ALDH16A1

Column: PMIC-18-na-s008.xlsx-Quantified__Proteins-Gene_name
Caption: Supporting Information  Click here for additional data file
Genes (550): SBNO1 ARHGEF10 SUN1 EXOSC6 AK3 SENP2 RETSAT MFSD6 RB1CC1 PDLIM7 F11R WFDC2 MRPS25 CNBP TFB2M FAIM CAST C2CD5 LPCAT2 DBN1 ATRN LIMA1 IPO4 FLYWCH1 NDUFC2 CLU DIDO1 IMPDH2 CMBL KPNA3 FBXO28 TK1 NDUFB11 TAX1BP1 DDX24 DNAJC9 UBE2V2 DRG2 GGH TAMM41 ALDH3A1 ERAP2 CTSA PDCD5 CCT6A GLB1 ARHGEF1 BRI3BP MGLL IGFBP2 EPPK1 CEACAM5 ALDH5A1 GNA13 CAMLG NUP35 PALM2AKAP2 MPST TMEM59 MGST1 CST3 HIBADH POFUT1 EHHADH TSPAN15 SCARB2 BCAS1 NDUFB4 EML2 HSD17B10 SCAMP3 DPP7 TP53I11 ALDH1B1 CST6 HMGA2 NUDC TSPAN13 ADAM10 CYP4F11 ADK PNP MAL2 MLPH ALDH4A1 C1GALT1C1 TPRG1L CTSD ELMOD2 MPDZ PSPH ERAL1 MTHFD1L KTN1 GM2A ALAS1 RIOX2 CDK13 PNKD SIAE CPVL NOP9 CNNM3 CCNK PEDS1 SLCO3A1 SLC35B2 MPZL1 GFPT1 FERMT2 ACOX3 PIGT PBXIP1 ABHD16A LANCL2 MRPL40 POLDIP3 XPNPEP3 SDF2 SLC39A11 TOR1AIP1 NUDT5 YY2 DERL2 TOM1 GTPBP6 ARIH2 GSN TOMM34 BAD TRIP4 NDUFB9 INPP4B LLGL2 MGST2 SEC16A NR0B1 MSN CLMN CC2D1B TBC1D1 ATP7A GNAS HEBP2 OCLN MTHFD2 MRPS18B PRKCA PTTG1IP MUC4 SH2D4A ALG2 TNS3 SEL1L MACROD1 UBE2L3 ATOX1 ITM2C PEX11B CLK1 TXLNA CIP2A CNP TOR4A PBX2 ARHGAP29 CPNE2 WFS1 IMPDH1 ITPRIP KRT4 DHRS7 NDUFA2 MUC1 ECI2 PCDH1 ETF1 SLC27A3 C6orf132 C1GALT1 ZNF512B CAT ALDH1A1 FDFT1 ZNF579 CRKL PPP1R10 FANCD2 SPTLC1 NDUFB8 ZNF316 HDHD3 PIGS SNX3 RHOT1 BPHL CES1 ARFGEF1 CD55 RCC2 GNPNAT1 CNN3 TCEA1 ALPP FTL ALOX5 CDYL IVL SLFN5 UCHL3 TACSTD2 TAP2 TMEM9 ERLIN2 MAP3K7 PSCA SQOR SYVN1 GGT1 EPS8 PHLDB2 DBT TST MTIF2 CNNM4 MRPL41 GGT7 NHERF2 FKBP1A NDUFS4 RAB17 CNN2 P2RX4 EEFSEC ENDOD1 OLFML3 POGLUT3 GRIPAP1 CNOT7 ZFP37 SLC44A2 LBR SMPDL3B SCCPDH DDR1 SDCBP TRA2B VMP1 MUC16 SLC49A4 CD99 B4GALT1 GPT2 SPP1 CYB5R3 VANGL1 TRIM56 UBXN4 NDUFS1 NDUFA10 LCP1 UGDH EPHX1 KLC1 SUGP1 MT-ND5 TMC4 GLDC GOLM1 PPOX OGDHL CPD LARP7 GNPTG RETREG2 FTH1 CAMK2D GDA KLC2 SLC2A3 ATP13A1 GALNT1 RNF149 FDXR HPDL LAMB3 SPRR1A PQBP1 CSRP1 GNL3 METTL15 ATP2B4 ERCC2 LACTB TOE1 APP THBS1 KDM5C EIF5 BST2 GSTM4 DDX21 UBE2D2 HLA-A DCAKD ANO6 ISY1 SCD5 PPL OVCA2 SPECC1L TKT MPRIP SCPEP1 TAPBP C12orf43 GTPBP3 RAB27B GNAQ MT-CO2 RNFT1 B4GALT5 CD2AP HDGFL3 ACYP1 NUDCD2 MGST3 SCD LPCAT3 ALDH9A1 MAN2A1 CDS2 OTOF LYPLA1 PDHX CD63 MBOAT2 RTN2 TES NDUFA12 BCKDHB ARSA RDH14 TTYH3 GOLM2 THNSL1 SNX8 GRN TNIP1 TRMT2A LGALS8 CFL1 NDRG1 GORASP2 B3GAT3 CTBS FBLN1 NEU1 QSOX1 WDR33 NUCB2 PNPLA6 GNS HK2 LAMC2 ASCC3 EPB41L1 RAB11FIP1 ARHGDIB DDT MED25 GMPPB PHC3 HIBCH RBM12 PDPR CNIH4 SLC6A14 CD82 SLPI COQ8A TPRN FBP1 NAGPA ATG7 GDPD3 TBCA HINT1 BACC1 LAMP2 HSP90AA1 ITGB4 ABCB6 MAGEA6 NDUFV2 CGN CIB1 TRADD CENPC HIGD2A MT2A EPHA2 HID1 LRRC42 AHNAK2 NECAP2 INA SQSTM1 ROMO1 FOLR1 CARMIL1 HLA-C PPIL2 PI4K2A MOCS3 ETHE1 RANBP1 TMEM164 HUWE1 HM13 GPRC5A EPB41L2 SEC61B EDEM3 MAVS KIF5B RAB25 TREX1 SCAMP1 ATP6V0A1 DNAJC15 NDUFB6 LGALS3BP TPT1 CLN3 FN1 MIF CISD1 NBAS ABCD1 MOB1A GATAD1 CYB5R1 OPLAH SLC27A2 ERLEC1 ITGB6 PTP4A2 HEXB TTC1 ABHD12 MCAT GALNT12 GLRX TRMT1L CFD OGFOD1 STRBP ANXA6 GNG12 PYCARD GSTK1 TMEM106B EFEMP1 AGPAT1 INF2 ZNF384 CLUH ICAM1 DOCK8 PI3 ANLN NENF ASMTL GABARAPL2 PHRF1 CHEK2 PSMB10 NIPSNAP1 CTSH LCLAT1 CDS1 CYBA SULF2 MAN1B1 KRT15 TAP1 PLA2G15 CCDC50 SNX9 PGRMC1 COX5B RCN1 YTHDF2 NDUFB7 LRCH4 AHSA1 RAB36 UNG JUP CRAT BAG5 RETREG3 TAF6L CCDC134 RNF185 PECR NUDT19 CYP2S1 TUBB8 STRA6 COXFA4 PTMA NECTIN4 MRPL28 CD46 AGRN HMGB1 TRIP13 CORO2A NDUFA7 THEM6 ACAA2 GFPT2 STIM1 VGLL1 PTMS NNT BPIFB1 EVPL TDRKH TMEM259 TSPAN6 SFXN3 CRYZ BRD3 COL4A1 LCN2 TMLHE LPCAT1 TGM2 RPS25 ACP2 CD40 FHL2 TIMP1 CEBPB CDC37 COXFA4L3 CDC20

Column: PMIC-18-na-s008.xlsx-UP_regulated_Proteins-Gene_name
Caption: Supporting Information  Click here for additional data file
Genes (402): SULF2 RAB17 HPDL DDR1 HIGD2A SCAMP3 COQ8A PTTG1IP RDH14 B3GAT3 DPP7 CD82 PTP4A2 GNS KRT15 FBXO28 ANO6 NDUFB4 ITPRIP COXFA4L3 CARMIL1 ATRN GRIPAP1 MGST2 GNAS INF2 DHRS7 SENP2 OCLN CAST GGH JUP COXFA4 GGT7 C2CD5 TXLNA TMLHE CYP4F11 GSTK1 TTYH3 EML2 TPRN EHHADH MAN1B1 SLC27A2 SYVN1 SLC2A3 BCKDHB CNNM4 TIMP1 SLC27A3 OTOF LPCAT2 ABCB6 MRPL41 C12orf43 NDUFS4 MUC4 PECR GNPTG TOR1AIP1 TGM2 DERL2 CEBPB HLA-A SCPEP1 MUC16 GOLM1 MACROD1 IGFBP2 ETHE1 UNG EVPL ZNF579 CCNK HEXB LARP7 EPS8 POFUT1 SPP1 POGLUT3 RETREG3 TMEM9 KRT4 CAT MUC1 SEC61B RCN1 HSD17B10 CC2D1B RNF185 TSPAN13 LPCAT3 BPIFB1 C1GALT1 ATP6V0A1 ADAM10 RAB25 NECTIN4 ACP2 SPTLC1 LIMA1 NDUFB7 SDF2 TMEM106B TP53I11 MGST1 PALM2AKAP2 ECI2 LACTB LAMP2 EFEMP1 EPB41L1 LAMC2 SUGP1 NDUFB8 PPL MSN ITGB6 CAMK2D TOR4A MFSD6 CDK13 PGRMC1 CYB5R1 PNPLA6 TMEM59 ALDH3A1 MT-ND5 ITM2C SUN1 ZNF512B VGLL1 INPP4B AGRN CD40 NDRG1 LAMB3 CGN HDGFL3 SLC35B2 OVCA2 GDPD3 DDX24 ICAM1 COX5B PNKD NR0B1 CD55 ERLIN2 NDUFC2 ENDOD1 POLDIP3 BRD3 WFS1 ERLEC1 RETREG2 STRA6 THBS1 RHOT1 TAP2 MT-CO2 GLDC HIBCH ALDH1A1 LLGL2 RAB11FIP1 CLMN GTPBP3 EXOSC6 ROMO1 ATP13A1 ZNF316 METTL15 CLN3 GTPBP6 TMEM164 GALNT12 CRAT NDUFB11 FDXR DIDO1 GPRC5A SFXN3 SCD EPB41L2 ARSA COL4A1 VMP1 MAN2A1 PEDS1 TRMT1L C1GALT1C1 MRPS18B MGLL ATP7A ARFGEF1 MGST3 LCN2 GATAD1 TAPBP ABHD12 STRBP NEU1 PSCA NDUFA7 UBE2D2 DCAKD ACOX3 TRIM56 MPRIP CD63 CIB1 MRPL40 CYP2S1 CST6 SIAE NDUFA10 GRN ERAL1 MRPS25 TAP1 PEX11B CES1 FN1 SQSTM1 CTBS SCD5 XPNPEP3 LGALS3BP PIGS ALDH1B1 GLRX NENF MAVS RNFT1 CPNE2 ERAP2 CPVL TPRG1L PSMB10 SBNO1 CD99 SEL1L P2RX4 WFDC2 ALDH9A1 NDUFA2 CDYL GM2A EPHX1 HDHD3 HID1 PBXIP1 PDPR NDUFB6 FBLN1 CD2AP ATP2B4 TNIP1 IVL BCAS1 BRI3BP CNIH4 SLC49A4 STIM1 CTSH EDEM3 NAGPA CTSD SEC16A RBM12 NDUFB9 TOM1 NDUFS1 MLPH PCDH1 CD46 TOE1 MAL2 BACC1 F11R AGPAT1 SCARB2 SLC39A11 MPST TSPAN15 SQOR RAB27B SLC44A2 WDR33 PI3 GSN ERCC2 BAD PHC3 SMPDL3B SCAMP1 B4GALT1 GNAQ HM13 TNS3 SLC6A14 TSPAN6 PQBP1 B4GALT5 NUDT19 OGDHL DBT ALDH4A1 ALDH5A1 PPP1R10 MOCS3 C6orf132 KDM5C GORASP2 MRPL28 CPD LCP1 PI4K2A PRKCA HIBADH BPHL AHNAK2 SDCBP GALNT1 VANGL1 HLA-C TDRKH KTN1 CST3 TACSTD2 DOCK8 LRCH4 ISY1 PLA2G15 CYB5R3 CORO2A ALG2 ELMOD2 TMC4 CMBL SLPI CLK1 YY2 PYCARD QSOX1 SPRR1A CDS2 TAMM41 SCCPDH ALPP CENPC CFD ABCD1 ITGB4 GABARAPL2 PDHX UBXN4 CEACAM5 ZNF384 NDUFV2 MPZL1 ALOX5 TAF6L GNG12 CLU MCAT PIGT TST CTSA PPOX SNX8 ZFP37 TMEM259 FOLR1 NDUFA12 RETSAT CNP ABHD16A TREX1 CCDC134 ARHGDIB GOLM2 NBAS GNA13 GLB1 NUCB2 TAX1BP1 RNF149 GDA NUP35 MBOAT2 THEM6 APP CAMLG CDS1 SLCO3A1 MED25 HUWE1 LCLAT1 TRA2B

Column: PMIC-18-na-s008.xlsx-Down_regulated_Proteins-Gene_name
Caption: Supporting Information  Click here for additional data file
Genes (148): NUDCD2 UBE2V2 TUBB8 BAG5 CNOT7 FAIM DNAJC15 CFL1 TKT MTIF2 TRIP4 CIP2A CYBA ANLN EIF5 CCT6A YTHDF2 DNAJC9 ARHGEF1 MAP3K7 FLYWCH1 LRRC42 AK3 ANXA6 HEBP2 OGFOD1 MAGEA6 CDC20 IPO4 ARHGEF10 CNN2 ADK EPPK1 FBP1 PTMS PDCD5 GFPT1 OPLAH OLFML3 RB1CC1 DRG2 LPCAT1 KPNA3 LYPLA1 RANBP1 CNBP NUDT5 FERMT2 PDLIM7 RTN2 HMGB1 SLFN5 DDX21 SPECC1L TFB2M ASMTL MOB1A NIPSNAP1 GNPNAT1 RCC2 TK1 TBC1D1 NECAP2 HK2 NUDC RPS25 KLC2 BST2 MT2A HMGA2 INA CSRP1 FHL2 THNSL1 GGT1 AHSA1 TTC1 FANCD2 ETF1 ATG7 LGALS8 KLC1 ARHGAP29 CCDC50 CNN3 ASCC3 TRADD ALAS1 HSP90AA1 PHLDB2 ATOX1 GFPT2 GNL3 FTH1 CDC37 CRKL TRMT2A PBX2 LANCL2 TRIP13 HINT1 NHERF2 MIF CNNM3 EEFSEC NOP9 RAB36 TCEA1 PHRF1 CLUH DBN1 UCHL3 PSPH IMPDH2 SNX3 NNT DDT IMPDH1 MPDZ RIOX2 ACAA2 EPHA2 PTMA FDFT1 CISD1 TOMM34 GPT2 SH2D4A CHEK2 TBCA CRYZ TPT1 MTHFD2 UGDH MTHFD1L GMPPB LBR FKBP1A ACYP1 PPIL2 TES KIF5B GSTM4 FTL ARIH2 PNP UBE2L3 SNX9
